Source: Rummagene, which extracts columns of genes from supplementary tables. Genes are given as human symbols even where the study used another organism, and not in the table's order.

Genes (21): MAPK1, MAPK8, PTPN11, PRKCD, IL6, PTK2, ITGB3, PIK3R1, VEGFA, FOS, EGFR, CAV1, AKT1, JAK2, TNF, ITGB1, SRC, STAT1, TP53, MAPK14, ESR1
Column: fendo-14-1236549.nxml--Targets
Caption: and PyMOL software. Molecular structures of significant targets were obtained from RCSB PDB ( **Table 2**)  Grid docking parameters in molecular dockingX centerCAV1MAPK14JAK2PTPN11ITGB3PRKCDAKT1VEGFAITGB1ESR1PIK3R1MAPK1PTK2SRCIL6TP53STAT1MAPK8EGFRTNFFOS

Paper: PMC10583570
